Paper: PMC7500445
Gene lists read by software from the paper's tables and supplementary files (Rummagene). Names were converted to human gene symbols, whatever the organism studied; row order is not kept.

Column: Table_2.xlsx-Supplementary_Table_2-Unnamed_9; Table_2.xlsx-Supplementary_Table_2-Unnamed_17
Caption: performed (Figure 2B), and the most important module was constructed using Cytoscape (Figure 2C, **Supplementary Table 2**)  Click here for additional data file
Genes (7): SPC24 GINS2 UHRF1 MCM10 POLE2 AURKB E2F2
